Source: Rummagene, which extracts columns of genes from supplementary tables. Genes are given as human symbols even where the study used another organism, and not in the table's order.

Genes (32): ADAM22, ASGR1, BCAN, CA14, CCL16, CCL27, CFI, CPM, GDF15, HGF, IGSF9, IL18BP, KLK11, KLK6, MOG, NCAN, NPPC, OGN, PGLYRP1, PI3, PIK3IP1, PLAT, PLAUR, PODXL2, PRAP1, PRCP, PRSS2, PTPRS, RARRES2, SELE, SLC39A5, SLITRK1
Column: 41591_2025_3999_MOESM1_ESM.pdf-32-Unnamed_0

Genes (35): GUCA2A, HAVCR2, HSPG2, HYOU1, IFNGR1, IGF1R, IGFBP4, IGFBP6, IL10RB, JAM2, KLK8, LAIR1, LAMA4, LAYN, LCN2, LGALS1, LGALS3, LGALS7B, LGALS9, LRP11, MEPE, MFAP5, MIA, MMP3, MOG, MSMB, NBL1, NCAN, NCR1, NCS1, NECTIN2, NECTIN4, NPDC1, NPPC, NPTXR
Column: 41591_2025_3999_MOESM1_ESM.pdf-33-Unnamed_1

Genes (35): LTBR, LY6D, MANSC1, PTGDS, PTPRF, PTPRN2, PTPRS, QPCT, RELT, RETN, RGMA, RGMB, ROR1, RSPO3, RTBDN, SCARB2, SCARF2, SCG2, SCG3, SCGB1A1, SEMA3F, SEZ6L, SLC39A5, SMOC2, SORCS2, SPINK1, SPINK5, SPP1, TFF3, VASN, VSIG4, VWC2, WFIKKN2, WNT9A, XG
Column: 41591_2025_3999_MOESM1_ESM.pdf-34-Unnamed_1

Genes (27): CD46, CD55, CD59, CD74, CD79B, CD83, CD93, CD99, CLEC1A, CLEC4D, CLMP, COL18A1, COL6A3, COLEC12, CSF1, CST3, CST6, CX3CL1, TAFA5, TGFA, TGFBR2, TGFBR3, THBD, THY1, TIMP4, TNFRSF4, TREML2
Column: 41591_2025_3999_MOESM1_ESM.pdf-35-Unnamed_1

Genes (35): CD200, CD27, CD300C, CD300E, CD300LG, CD302, CD38, CD99L2, CDH3, CDNF, CDSN, CFC1, CHGB, CHRDL1, CKAP4, CLEC14A, DKK3, DLL1, DPT, DSC2, DSG3, EDA2R, EFEMP1, EPHA1, EPHA2, EPHB4, EPHB6, ESAM, F3, FABP4, FAM3B, FAM3C, FOLR1, FSTL3, GFRA1
Column: 41591_2025_3999_MOESM1_ESM.pdf-36-Unnamed_1

Genes (35): ACVRL1, ADAM22, ADM, AGER, AGRN, AMBP, AMY2A, AMY2B, ANG, ANGPTL4, ART3, ASGR1, B4GAT1, BCAN, BSG, BTN2A1, CA14, CA4, CALCA, CCL14, CCL23, CCL27, CCN5, DTX3, EFNA1, EFNA4, PRRT3, PSAPL1, PTPRR, SUSD4, TGOLN2, VGF, VWC2L, WFDC2, YAP1
Column: 41591_2025_3999_MOESM1_ESM.pdf-37-Unnamed_1

Genes (32): AHNAK, AMY1C, ASGR2, B2M, CALCB, CCER2, CD300A, EDN1, EFCAB14, FABP3, FBLN2, NPC2, NT5C1A, NXPH3, PALM, PALM2AKAP2, PBXIP1, PENK, RBFOX3, RNASE1, RNASE4, RNASE6, RNF149, SBSN, SCN4B, SCRG1, SERPINF1, SHISA5, SLITRK1, SLURP1, SPRR3, SYT1
Column: 41591_2025_3999_MOESM1_ESM.pdf-38-Unnamed_1

Genes (35): CDHR2, CELSR2, CFD, CHCHD10, COL15A1, CPA4, CPXM2, CYTL1, EFHD1, ELN, EPHA4, FABP4, GM2A, GPNMB, GPR158, GRP, GUSB, HS6ST2, IL1RN, KIAA0319, LEP, LMOD1, MIA, NADK, NCAN, NELL2, NPDC1, NPPC, NRCAM, PLAT, PRCP, RTBDN, SCG3, SDC1, SEZ6L
Column: 41591_2025_3999_MOESM1_ESM.pdf-39-Unnamed_1

Genes (35): ACP5, AFM, AGRN, AMY2A, AMY2B, ARSA, B4GAT1, CELA3A, CELSR2, CFH, CLPS, CPA1, CPB1, CTRB1, CTRC, DCXR, DPP6, ENPP2, ERBB2, FUOM, GP2, GPD1, IGSF9, KIRREL2, LGMN, LRTM2, MYL3, MYOM3, OCLN, PLA2G1B, PNLIP, PNLIPRP1, PRSS2, VSNL1, VWC2L
Column: 41591_2025_3999_MOESM1_ESM.pdf-40-Unnamed_1

Genes (33): CELA2A, CTRL, HAVCR2, HLA-E, ICAM2, IL12B, IL18BP, KLRB1, KLRD1, LAG3, LAIR1, LCN2, LTA, MFGE8, PCDH17, PDCD1, PIK3IP1, PTX3, RELT, RNASET2, SDC4, SEMA3F, SEMA3G, SEMA7A, SIGLEC10, SIGLEC6, SIRPB1, SLITRK2, STC2, TFF1, TFRC, VCAM1, WFIKKN1
Column: 41591_2025_3999_MOESM1_ESM.pdf-41-Unnamed_0

Genes (32): CD160, CD200R1, CD22, CD244, CD300C, CD4, CD48, CD5, CD74, CD79B, CD83, CD8A, CDH3, CLEC7A, CR2, CRLF1, CRTAM, CSF1, CTSL, CXCL6, FASLG, FCER2, FCRL1, FCRL2, FCRL3, FGF23, GCNT1, GFRA2, TNF, TNFRSF4, TNFRSF9, TREML2
Column: 41591_2025_3999_MOESM1_ESM.pdf-42-Unnamed_1

Genes (27): ADAM8, ADGRE1, ADGRE2, ADGRE5, AXL, BTN2A1, C1QA, CD5L, CD72, CD80, COCH, DLL1, DSC2, EFNA4, FLT3LG, FRZB, GALNT2, GALNT3, KLRK1, MAMDC2, NCR3LG1, PTPRC, PTPRH, SDK2, SELL, SIGLEC8, TCOF1
Column: 41591_2025_3999_MOESM1_ESM.pdf-43-Unnamed_1

Genes (238): ABHD1, ACAD10, ADAT1, ADH1A, ADH6, ADORA1, ALDH2, ANAPC7, ANKRD55, ARHGAP27, ARHGEF19, ARL17B, ASAP3, ATP13A1, ATRAID, ATXN2, BANK1, BCAR1, BDH2, BMPR2, BORCS8, BORCS8-MEF2B, BTAF1, CACFD1, CAD, CARF, CCDC43, CCNDBP1, CDAN1, CDCA2, CDKN2A, CDKN2B, CDKN2C, CEBPA, CEBPB, CEBPG, CENPW, CERS1, CFDP1, CGREF1, CHI3L1, CKMT1A, CKS2, CLCNKB, COLEC10, CPEB3, CPLANE2, CRHR1, CUX2, CYB5R1, CYP20A1, CYP26B1, DBF4B, DMRTA2, DNAJB14, DOCK5, EBF2, EFCAB13, EFNA1, EFTUD2, EIF4E, ELAVL4, ELL2, ELL3, EPS15, ERAP2, ERI1, FAF1, FAM117B, FAM131C, FAM43A, FGFBP3, FMNL1, FNDC4, FRMPD2, FST, GATAD2A, GCKR, GDF1, GJC1, GLRX, GNRH1, GOLM2, GOSR2, GPI, GPN1, GPR84, GRB10, GTF3C2, GXYLT1, HAPLN4, HECTD2, HEXIM1, HEXIM2, HNRNPR, HOXB2, HOXC4, HOXC5, HOXC6, HOXC8, HOXC9, HYPK, ICA1L, IFT172, IL16, JMJD1C, KANSL1, KCNK2, KCTD3, KCTD9, KRTCAP3, LACTBL1, LCMT2, LIMK1, LIX1, LRP3, LRRC37A, LRRC37A2, LRRC57, LSM14A, LUZP1, MAL2, MAP1A, MAPDA, MAPK8, MAPKAPK5, MAPT, MEF2B, METAP1, MFHAS1, MKRN2, MOCS2, MPPED1, MYBPH, MYO16, MYOG, NBEAL1, NDUFS4, NMT1, NOP58, NR2C2AP, NRBF2, NRBP1, NRDC, OAS1, OAS2, OAS3, OBP2B, OST4, PATL2, PBX1, PBXIP1, PCSK1, PDIA3, PDZRN4, PEDS1, PEDS1-UBE2V1, PEPD, PKDREJ, PLEKHM1, PNPLA3, PPARG, PPFIA4, PPM1G, PPP1R3B, PPP1R3C, PRKRA, RBP3, REEP3, RFC2, RFWD3, RFXANK, RHPN2, RIOK2, RNF146, RSPO3, RTKN2, S1PR3, SAMD12, SAMM50, SESTD1, SH2B3, SHC1, SLC22A31, SLC2A6, SLC4A1AP, SLC5A6, SMUG1, SNAI3, SPATA31H1, SPATA32, SPEN, SPPL2C, SPR, SRARP, STARD5, STH, STRC, SUGP2, SVIL, TAMM41, TCEA3, TCTN1, TGM5, TGM7, TIMP4, TM6SF2, TMEM170A, TMEM183A, TNFRSF11B, TNKS, TNKS2, TP53BP1, TRAFD1, TRIM54, TSEN2, TTN, TUBGCP4, UBE2D3, UBE2V1, UBR1, VPS29, WDR12, WDR59, WNT3, WNT9B, ZBTB17, ZCRB1, ZNF101, ZNF365, ZNF436, ZNF486, ZNF488, ZNF506, ZNF512, ZNF513, ZNRF1, ZSCAN29
Column: 41591_2025_3999_MOESM4_ESM.xlsx-eFile7-Unnamed_1

Genes (236): ABHD1, ACAD10, ADAT1, ADH1A, ADH6, ADORA1, ALDH2, ANAPC7, ANKRD55, ARHGAP27, ARHGEF19, ARL17B, ASAP3, ATP13A1, ATRAID, ATXN2, BANK1, BCAR1, BDH2, BMPR2, BORCS8, BTAF1, CACFD1, CAD, CARF, CCDC43, CCN3, CCNDBP1, CDAN1, CDCA2, CDKN2A, CDKN2B, CDKN2C, CEBPA, CEBPB, CEBPG, CENPW, CERS1, CFDP1, CGREF1, CHI3L1, CKMT1A, CKS2, CLCNKB, COLEC10, CPEB3, CPLANE2, CRHR1, CUX2, CYB5R1, CYP20A1, CYP26B1, DBF4B, DMRTA2, DNAJB14, DOCK5, EBF2, EFCAB13, EFNA1, EFTUD2, EIF4E, ELAVL4, ELL2, ELL3, EPS15, ERAP2, ERI1, FAF1, FAM117B, FAM131C, FAM43A, FGFBP3, FMNL1, FNDC4, FRMPD2, FST, GATAD2A, GCKR, GDF1, GJC1, GLRX, GNRH1, GOLM2, GOSR2, GPI, GPN1, GPR84, GRB10, GTF3C2, GXYLT1, HAPLN4, HECTD2, HEXIM1, HEXIM2, HNRNPR, HOXB2, HOXC4, HOXC5, HOXC6, HOXC8, HOXC9, HYPK, ICA1L, IFT172, IL16, JMJD1C, KANSL1, KCNK2, KCTD3, KCTD9, KRTCAP3, LACTBL1, LCMT2, LIMK1, LIX1, LRP3, LRRC37A, LRRC37A2, LRRC57, LSM14A, LUZP1, MAL2, MAP1A, MAPDA, MAPK8, MAPKAPK5, MAPT, MARCHF5, METAP1, MFHAS1, MKRN2, MOCS2, MPPED1, MYBPH, MYO16, MYOG, NBEAL1, NDUFS4, NMT1, NOP58, NR2C2AP, NRBF2, NRBP1, NRDC, OAS1, OAS2, OAS3, OBP2B, OST4, PATL2, PBX1, PBXIP1, PCSK1, PDIA3, PDZRN4, PEDS1, PEDS1-UBE2V1, PEPD, PKDREJ, PLEKHM1, PNPLA3, PPARG, PPFIA4, PPM1G, PPP1R3B, PPP1R3C, PRKRA, REEP3, RFC2, RFWD3, RFXANK, RHPN2, RIOK2, RNF146, RSPO3, RTKN2, S1PR3, SAMD12, SAMM50, SESTD1, SH2B3, SHC1, SLC22A31, SLC2A6, SLC4A1AP, SLC5A6, SMUG1, SNAI3, SPATA31H1, SPATA32, SPEN, SPPL2C, SPR, SRARP, STARD5, STH, STRC, SUGP2, SVIL, TAMM41, TCEA3, TCTN1, TGM5, TGM7, TIMP4, TM6SF2, TMEM170A, TMEM183A, TNFRSF11B, TNKS, TNKS2, TP53BP1, TRAFD1, TRIM54, TSEN2, TTN, TUBGCP4, UBE2D3, UBE2V1, UBR1, VPS29, WDR12, WDR59, WNT3, WNT9B, ZBTB17, ZCRB1, ZNF101, ZNF365, ZNF436, ZNF486, ZNF506, ZNF512, ZNF513, ZNRF1, ZSCAN29
Column: 41591_2025_3999_MOESM4_ESM.xlsx-eFile7-Unnamed_2

Genes (239): ABHD1, ACAD10, ADAT1, ADH1A, ADH6, ADORA1, ALDH2, ANAPC7, ANKRD55, ARHGAP27, ARHGEF19, ARL17B, ASAP3, ATP13A1, ATRAID, ATXN2, BANK1, BCAR1, BDH2, BMPR2, BORCS8, BORCS8-MEF2B, BTAF1, CACFD1, CAD, CARF, CCDC43, CCNDBP1, CDAN1, CDCA2, CDKN2A, CDKN2B, CDKN2C, CEBPA, CEBPB, CEBPG, CENPW, CERS1, CFDP1, CGREF1, CHI3L1, CKMT1A, CKS2, CLCNKB, COLEC10, CPEB3, CPLANE2, CRHR1, CUX2, CYB5R1, CYP20A1, CYP26B1, DBF4B, DMRTA2, DNAJB14, DOCK5, EBF2, EFCAB13, EFNA1, EFTUD2, EIF4E, ELAVL4, ELL2, ELL3, EPS15, ERAP2, ERI1, FAF1, FAM117B, FAM131C, FAM43A, FGFBP3, FMNL1, FNDC3A, FNDC4, FRMPD2, FST, GATAD2A, GCKR, GDF1, GJC1, GLRX, GNRH1, GOLM2, GOSR2, GPI, GPN1, GPR84, GRB10, GTF3C2, GXYLT1, HAPLN4, HECTD2, HEXIM1, HEXIM2, HNRNPR, HOXB2, HOXC4, HOXC5, HOXC6, HOXC8, HOXC9, HYPK, ICA1L, IFT172, IL16, JMJD1C, KANSL1, KCNK2, KCTD3, KCTD9, KRTCAP3, LACTBL1, LCMT2, LIMK1, LIX1, LRP3, LRRC37A, LRRC37A2, LRRC57, LSM14A, LUZP1, MAL2, MAP1A, MAPDA, MAPK8, MAPKAPK5, MAPT, MEF2B, METAP1, MFHAS1, MKRN2, MOCS2, MPPED1, MYBPH, MYO16, MYOG, NBEAL1, NDUFS4, NMT1, NOP58, NR2C2AP, NRBF2, NRBP1, NRDC, OAS1, OAS2, OAS3, OBP2B, OST4, PATL2, PBX1, PBXIP1, PCSK1, PDIA3, PDZRN4, PEDS1, PEDS1-UBE2V1, PEPD, PKDREJ, PLEKHM1, PNPLA3, PPARG, PPFIA4, PPM1G, PPP1R3B, PPP1R3C, PRKRA, RBP3, REEP3, RFC2, RFWD3, RFXANK, RHPN2, RIOK2, RNF146, RSPO3, RTKN2, S1PR3, SAMD12, SAMM50, SESTD1, SH2B3, SHC1, SLC22A31, SLC2A6, SLC4A1AP, SLC5A6, SMUG1, SNAI3, SPATA31H1, SPATA32, SPEN, SPPL2C, SPR, SRARP, STARD5, STH, STRC, SUGP2, SVIL, TAMM41, TCEA3, TCTN1, TGM5, TGM7, TIMP4, TM6SF2, TMEM170A, TMEM183A, TNFRSF11B, TNKS, TNKS2, TP53BP1, TRAFD1, TRIM54, TSEN2, TTN, TUBGCP4, UBE2D3, UBE2V1, UBR1, VPS29, WDR12, WDR59, WNT3, WNT9B, ZBTB17, ZCRB1, ZNF101, ZNF365, ZNF436, ZNF486, ZNF488, ZNF506, ZNF512, ZNF513, ZNRF1, ZSCAN29
Column: 41591_2025_3999_MOESM4_ESM.xlsx-eFile7-Unnamed_9

Paper: PMC12823390
